Paper: PMC8235144
Source: Rummagene, which extracts columns of genes from supplementary tables. Genes are given as human symbols even where the study used another organism, and not in the table's order.

Column: SCT3-10-987.nxml--Unnamed_2
Caption: reasonably because of the higher accessibility to tumorigenic cells by therapeutic NK cells (Table **2**)  Clinical trials involving primary NK cells, NK cell lines, HSC and iPS cell‐derived NK cells and CAR‐NK cellsTargetCD22CD19BCMACD19 CD22CD33MesothelinPSMANKG2DLROBO1Undefined
Genes (6): CD19, CD22, CD33, FOLH1, ROBO1, TNFRSF17
